Paper: PMC7772804 (part 6 of 7)
Source: Rummagene, which extracts columns of genes from supplementary tables. Genes are given as human symbols even where the study used another organism, and not in the table's order.

Column: mmc2.xlsx-Supplementary_Table1-TAM2
Caption: NK cell-depleted hosts revealed the presence of 18 different immune cell clusters (Figure 4A; **Table S1**)  Table S1. List of Cluster Biomarkers, Related to Figure 4
Genes (1070): ABCA1 ABCB4 ABCB6 ABCC1 ABCC3 ABCD3 ABHD12 ABHD14A ABL1 ACAD11 ACAD8 ACKR3 ACOT13 ACOX1 ACP1 ACP2 ACP5 ADAM10 ADAM15 ADAM8 ADAM9 ADAMTSL4 ADAMTSL5 ADAP2 ADCK5 ADCY9 ADGB ADGRE1 ADGRL2 AEBP1 AFMID AGA AGAP3 AGO3 AHNAK2 AHRR AK4 AKAP7 AKIP1 AKR1A1 ALDH6A1 ALDH7A1 ALDOA ALG14 ALG5 ALG9 ANG ANGPT2 ANGPTL4 ANKRD24 ANKRD26 ANKRD28 ANKRD37 ANKRD66 ANPEP ANXA3 ANXA4 ANXA5 ANXA9 AOAH AP1B1 AP1S1 AP2S1 AP5B1 APBB2 APOBEC1 APOC4 APOE APOLD1 APOO APPL2 APRT ARG1 ARHGAP10 ARHGAP12 ARHGAP19 ARHGAP22 ARL11 ARL2 ARMC9 ARRB2 ASAH1 ATL1 ATP13A2 ATP2B4 ATP6V0D2 ATRAID ATXN1 AZIN2 B3GALNT1 B3GALT6 B3GLCT B3GNT3 B3GNT7 B3GNT8 B4GALT1 B4GALT6 B4GAT1 BAIAP2L1 BASP1 BBS10 BBS12 BBS5 BCAR3 BCL2L1 BCL2L2 BDH2 BEND3 BHLHE41 BICC1 BICD2 BIN1 BLVRB BNIP3 BRCA2 BRMS1L BSG BSN BTBD2 BTD C1QA C1QB C1QC C1RL C3AR1 C5AR1 C5AR2 CACNA1D CALR3 CAMK2A CAPG CAPN5 CATSPER2 CAV2 CCDC152 CCDC191 CCDC34 CCDC40 CCDC66 CCDC90B CCL2 CCL7 CCP110 CD109 CD151 CD276 CD36 CD63 CD68 CD72 CD81 CD84 CD93 CDK15 CDK18 CDK20 CDK6 CEACAM16 CEACAM19 CEBPA CEBPZOS CELA1 CEMIP2 CENPB CENPX CEP290 CEP41 CEP70 CEP72 CERCAM CERK CFAP251 CH25H CHCHD6 CHEK2 CHPF2 CHST14 CIDEB CITED2 CLCN5 CLIP2 CLN8 CLPB CLTA CLYBL CMTM3 CMTM4 CNDP2 CNPY2 CNPY4 COG7 COL14A1 COL1A2 COL3A1 COL5A3 COL6A2 COMMD10 COMMD5 COPRS COPZ2 COX4I2 COX7A1 CPD CPED1 CPQ CRACR2B CREB3L1 CREB5 CREG1 CREG2 CRELD1 CRPPA CRTAP CRYZ CSF1R CSGALNACT1 CSPG5 CSTB CTBS CTDSPL CTIF CTNND1 CTSA CTSB CTSD CTSF CTSH CTSK CTSL CTSS CTTNBP2NL CUL7 CUL9 CX3CR1 CXCL1 CXCL14 CXCL16 CYB5R3 CYFIP1 DAB2 DAG1 DARS1 DCAKD DDAH2 DDT DDX1 DECR2 DEF8 DENND2C DGCR6 DHDH DHRS3 DHX32 DIO2 DIP2C DLG3 DMXL1 DNAJC12 DNAJC18 DNASE1L1 DND1 DNMT3L DOCK4 DOCK7 DOK4 DPEP2 DPEP3 DPPA3 DRC10 DRC4 DRC9 DTNBP1 DTX4 DUSP23 DUSP6 DUSP7 DUSP9 DYNC2I1 DYNC2LI1 DYNLT3 DYNLT4 E2F6 EBPL ECM1 EEA1 EFEMP2 EGLN1 EGLN3 EHBP1 EHHADH EID1 EIF4EBP1 ELK3 EMILIN1 EMP1 ENDOD1 ENG ENO1 ENO2 ENPP1 ENPP6 ENTPD7 EPB41L1 EPB41L2 EPM2A EPN2 ERGIC1 ERI2 ETV1 ETV5 EVA1B EXTL2 EYA4 F11R F13A1 F7 F9 FABP4 FABP5 FADD FADS1 FAM110B FAM162A FAM20A FAM20C FAM222A FAM229B FAM234A FAM234B FAM3A FANCE FBLIM1 FBXO32 FBXW10 FBXW9 FCGR1A FCGR2B FCRLB FEM1B FGGY FHAD1 FKBP14 FLRT2 FMN1 FMNL2 FMNL3 FN1 FNIP2 FOLR2 FRA10AC1 FRMD4B FTH1 FUNDC2 FXYD2 FZD7 GAA GAB1 GADD45G GALC GALK1 GALNS GALNT6 GAMT GAPDH GAS2L1 GAS2L3 GATM GBGT1 GCLM GCNT1 GCSH GDE1 GDF3 GDPD1 GET1 GGA2 GGTA1 GHDC GIPC1 GJA1 GLB1 GLMN GLMP GLRX GLT8D1 GLUL GMPR GNA12 GNG11 GNS GORASP1 GPNMB GPR157 GPR162 GPR34 GPR65 GPT2 GRHPR GRN GSG1 GSTA3 GSTM1 GSTM2 GSTM4 GSTM5 GSTO2 GTF2IRD1 GYS1 H1-0 H6PD HAVCR2 HDHD2 HDHD3 HEBP1 HEMK1 HEXA HEXD HGF HILPDA HIVEP3 HMOX1 HOGA1 HOMER3 HOXB3 HPGDS HPS1 HS1BP3 HS2ST1 HTATIP2 HTR2B HTRA3 HYAL1 HYAL2 IDH2 IDUA IFI27 IFT22 IFT43 IFT56 IFT74 IFT88 IGF1 IGF2BP2 IGFBP4 IGSF8 IKBKE IL10RB IL33 IL4R IMPDH1 INPPL1 IQGAP3 ITGA5 ITGA6 ITGA8 ITGA9 ITGAM ITGAV ITGB5 ITM2B ITSN1 JADE3 JAG1 JMJD8 KAT2A KATNAL1 KAZALD1 KCNA3 KCNG2 KCNJ10 KCNK13 KCNN4 KDM4B KGD4 KIF13B KIF16B KIF3A KIFAP3 KLC4 KLHL3 KPNA3 KPNA6 LAIR1 LAMC1 LAMP1 LBP LDHA LGALS1 LGALS3 LGMN LHFPL2 LHPP LIMA1 LIPA LIPC LIPG LIX1L LMAN1 LMLN LMNA LMO2 LOXL2 LOXL3 LRP1 LRP12 LRP6 LRPAP1 LRRC27 LRRCC1 LTC4S LXN LY96 LYPLAL1 LZTS2 MACROD1 MAD1L1 MAF MAFB MAGED2 MAN1C1 MAN2A1 MAP10 MAP3K10 MAP3K12 MAP4K3 MBLAC1 MCEE MCFD2 MDFIC MED9 MEDAG MEF2A MEGF8 MERTK MESD METAP1D MFHAS1 MFSD1 MFSD11 MFSD12 MGARP MGAT4A MGAT5 MGMT MGST3 MICALL2 MIF MILR1 MINDY4 MITF MLH3 MMP13 MMP14 MMP19 MMP27 MOCS2 MOCS3 MORN2 MORN4 MPV17 MPZL1 MR1 MRC1 MRPL27 MRPS2 MRPS22 MRRF MRTFB MS4A14 MS4A4A MS4A7 MSR1 MTCL2 MTHFD1L MTHFD2L MTIF2 MTMR10 MTR MTSS1 MXI1 MYO10 MYO1B MYO1E MYO5A MYO7A MYOF MYOM1 MYOZ1 NACC2 NAGLU NAT9 NAV2 NAXE NCAPG2 NCEH1 NCKAP5L NCOR2 NDC1 NDUFA5 NDUFC1 NDUFV3 NECTIN4 NEIL2 NEK1 NEK6 NENF NES NEURL2 NFIC NHLRC1 NICN1 NIF3L1 NINJ1 NIPA1 NISCH NME4 NME6 NOTCH4 NPC1 NPHP1 NPHP3 NPR1 NPY NR0B2 NR1H3 NR2C1 NRP1 NRP2 NT5DC2 NTHL1 NTPCR NUAK1 NUMBL NYNRIN OCRL ODF2L OGFOD3 OIT3 OLFML2B OLFML3 OPHN1 OPLAH OSBPL11 OSBPL1A OSBPL8 P2RX7 P2RY12 P2RY6 P3H1 P3H3 P4HA1 P4HA2 PACC1 PAFAH2 PAM PAOX PAQR7 PCDH7 PCDHGB4 PCNX4 PCP4L1 PCYOX1 PDCD5 PDE4D PDE8A PDGFA PDGFB PDGFC PDIA4 PDK1 PDLIM4 PDPN PECR PER3 PEX10 PEX11A PF4 PFDN1 PFKL PGAM1 PGAP6 PGK1 PGM2 PGM2L1 PGPEP1 PHETA1 PHF20 PHLDB1 PHPT1 PI4K2A PIGQ PIGU PIGZ PIP4P2 PIP5KL1 PKD2 PKIB PKM PLA2G12A PLA2G15 PLAU PLBD2 PLD2 PLD3 PLEKHA8 PLEKHN1 PLIN2 PLOD1 PLPP3 PLPP5 PLPP7 PLXDC1 PLXNA1 PLXNA2 PLXNB3 PMEPA1 PMP22 PNKD PNPLA1 POGLUT2 POGLUT3 POLR3G POMGNT1 POMT1 POMT2 PON3 POR PPBP PPIP5K1 PPP1R3E PRAF2 PRAG1 PRDX1 PRDX4 PRELID3A PRKAR1B PRMT2 PRMT9 PROKR1 PRPF40B PRRX1 PRUNE2 PRXL2A PRXL2B PSD3 PTGES3L PTGR1 PTPRM QSER1 QSOX2 RAB11FIP5 RAB13 RAB33A RAB34 RAB3IL1 RAB5C RAB7B RAC3 RAI14 RANGRF RAP2B RAPGEF5 RAPSN RASGEF1B RBBP9 RBM47 RCAN1 RCAN3 RCBTB2 RCE1 RCOR2 RENBP REPIN1 RETSAT RFTN1 RFTN2 RGCC RGL1 RGL3 RGS1 RGS10 RGS11 RHBDD2 RHBDD3 RHOBTB1 RHOC RIDA RILP RIN2 RITA1 RMI1 RNASE4 RNASEH2A RND2 RNF128 RNF150 RNF180 RNF217 RNF7 RNLS RO60 RPGRIP1L RPP40 RPS6KC1 RPUSD1 RSAD1 RSPH9 RUFY3 RUSC2 S100A1 S1PR2 SACK1F SASH1 SBF2 SCAMP1 SCAMP5 SCARF1 SCARF2 SCCPDH SCD5 SCO2 SCOC SDC4 SDHAF4 SEC24D SEL1L3 SELENBP1 SELENOM SELENOP SENP8 SERF1A SERPINB12 SERPINE1 SERPINF1 SFMBT1 SGK1 SGSH SH3BP2 SH3BP5 SH3D19 SH3PXD2B SH3YL1 SHC4 SIAE SIL1 SIRPA SIRT6 SKI SKP2 SLC11A1 SLC11A2 SLC13A3 SLC16A7 SLC17A5 SLC24A3 SLC25A10 SLC25A26 SLC27A1 SLC29A1 SLC2A8 SLC2A9 SLC31A2 SLC33A2 SLC35F6 SLC36A2 SLC37A2 SLC38A12 SLC38A6 SLC38A7 SLC39A14 SLC39A8 SLC41A2 SLC43A2 SLC46A1 SLC48A1 SLC66A1 SLC67A2 SLC68A1 SLC6A19 SLC6A8 SLC7A2 SLC7A7 SLC7A8 SLC9A9 SLCO2B1 SLX4 SMAD6 SMAGP SMPD3 SNAP47 SNAPIN SNTA1 SNX12 SNX2 SNX21 SNX24 SNX29 SNX3 SNX30 SNX32 SNX5 SNX6 SNX8 SPACA6 SPART SPATA7 SPECC1 SPEG SPIC SPIRE1 SPP1 SPRED1 SPRED3 SPRYD7 SPSB1 SPSB4 SPTB SRD5A1 SRXN1 SSX2IP ST18 ST6GALNAC4 STAB1 STARD6 STX12 STX2 STXBP4 SUMF1 SVBP SYCE2 SYNGR1 TANC2 TBC1D19 TBC1D24 TBC1D7 TBXAS1 TCEAL1 TCEAL8 TCF7L2 TCTN1 TDRKH TEFM TESK1 TEX264 TFB1M TFEC TFPI TGFB3 TGFBI TGFBR1 THAP4 THRA TIMP2 TLCD3A TLE2 TLE6 TLR7 TLR8 TMBIM1 TMED1 TMEM106A TMEM106C TMEM107 TMEM115 TMEM119 TMEM132A TMEM141 TMEM144 TMEM17 TMEM171 TMEM175 TMEM205 TMEM218 TMEM220 TMEM221 TMEM237 TMEM242 TMEM256 TMEM26 TMEM37 TMEM42 TMEM65 TMEM82 TMEM86A TMEM87B TMEM9 TMEM97 TMTC3 TMX2 TMX4 TNFRSF11A TNFSF12 TNFSF13 TNNT1 TNS3 TOM1 TOR2A TPBGL TPCN1 TPCN2 TPGS2 TPI1 TPMT TPP1 TRAPPC3 TRAPPC6A TREM2 TREML1 TRIM32 TRIM47 TRIQK TSEN2 TSHZ2 TSKU TSPAN3 TSPAN4 TTBK2 TTC12 TTC23 TTC8 TTL TTLL1 TTYH2 TUBB6 TWF1 TXLNB TXNDC17 TXNRD3 UAP1L1 UBE2Q2 ULK2 UMPS UNC13A UPP2 VAT1 VCAM1 VDAC1 VEGFB VKORC1 VLDLR VSIG8 VWA5A WASHC5 WDFY3 WDR11 WDR35 WDR36 WNT6 WWC2 WWOX WWP1 XKR9 XXYLT1 XYLT2 YIF1B ZBTB12 ZC4H2 ZCCHC3 ZDHHC1 ZDHHC12 ZDHHC14 ZFP30 ZFP90 ZFYVE21 ZMYND15 ZNF219 ZRANB3 ZSCAN12 ZSCAN21 ZSWIM9

Column: mmc2.xlsx-Supplementary_Table1-TAM3
Caption: NK cell-depleted hosts revealed the presence of 18 different immune cell clusters (Figure 4A; **Table S1**)  Table S1. List of Cluster Biomarkers, Related to Figure 4
Genes (474): AARSD1 ABCC3 ABHD14A ABI3 ABR ACCS ACLY ACP5 ACSL3 ACVR1 ACVR2A ACY1 ADAM10 ADAMTSL4 ADAP2 ADAT2 ADCY7 ADGB ADGRL3 ADORA2B ADSS1 AHR AIF1 AKAP7 ALDH3A1 ALDOC AMOT AMZ1 ANG ANGPTL4 ANK1 ANKRD24 ANXA3 AP4M1 APOLD1 APRT ARHGAP22 ARHGEF40 ARL11 ARL4C ARRB2 ARRDC2 ASS1 ATG4C ATP2B4 AXL B3GNT7 B3GNT8 B4GALT1 B4GAT1 BCL2L2 BEND3 BEND6 BEST1 BICC1 BLOC1S3 BOK BTD CABP4 CARMIL1 CCDC102A CCDC122 CCDC80 CCR2 CCR5 CD244 CD276 CD300E CD320 CD74 CD86 CD93 CDC42BPB CDC42BPG CDPF1 CEP89 CHST1 CIB2 CIITA CLEC5A CLEC6A CLIP2 CMKLR1 CNNM1 CNTN2 CNTNAP1 COL3A1 COX6B2 CPD CREB5 CREG2 CROCC CRTC3 CSF1R CSRNP2 CTDSPL CTNNBIP1 CTSC CTSH CTSS CTTNBP2NL CX3CR1 CXCL16 CYP51A1 DAB2 DBNDD2 DCAKD DDIT4 DENND2C DEPTOR DHCR24 DISC1 DMKN DNAJB14 DNPH1 DOCK4 DOCK6 DPEP2 DPF1 DRAM1 DST DUSP6 EEF1AKMT4 EFHC1 EID1 EIF2B2 ELK3 EMILIN1 EMILIN2 ENDOD1 ENO1 EPAS1 EPB41L2 ERH ERMAP ETV5 EVA1B EXTL3 F10 F11R F9 FAHD2A FAM187B FAM228B FAM234B FANCE FBXW9 FCGR2B FCRLB FHOD1 FILIP1L FLRT3 FLT1 FN1 FUBP3 FUT7 GAB1 GABBR2 GALE GALNT3 GALNT9 GAPDH GARIN4 GATC GDPGP1 GM2A GNAQ GOLM1 GPR141 GPR150 GPR183 GPR85 GRB10 GRHPR GRWD1 GSN GTF2H2 GUCY2C GYS1 H1-3 H1-5 H3C6 HAGHL HAVCR2 HEATR1 HEBP1 HES1 HGF HIF1A HIVEP3 HNRNPLL HPN HSPB9 HTR7 HTRA3 HTRA4 IFT56 IGF2BP3 IGSF8 IL13RA1 IL22RA2 IL36R IMPA2 INF2 INHBB INTU IPO11 IQSEC2 IRF2BP2 IRGC ITGA1 ITGA5 ITGA6 ITGA9 ITGAM ITGAV ITGAX ITGB5 IVNS1ABP JAG2 JMJD8 KALRN KCNAB3 KCNK12 KCNK3 KCTD7 KDELR3 KIF1A KIF24 KLHL3 KLHL33 KLHL41 KLRG2 L3HYPDH LAIR1 LDAF1 LGI4 LILRA5 LIX1L LOXL3 LPAR6 LPCAT2 LRP1 LRP4 LRPAP1 LSR LTB4R LTB4R2 LURAP1 LYSMD4 MACROD2 MAFB MAGI2 MAML3 MAN2A1 MAP4K3 MARCO MATK MEF2A MEFV MET MFSD2B MGAT4A MGAT5 MICALL2 MILR1 MIMS1 MLH3 MMP14 MMP19 MPP7 MRNIP MRPL52 MS4A4A MSR1 MTFP1 MTHFD1L MVB12B MYCBP2 MYO1E MYRF NAB2 NCF4 NCOR2 NDST1 NDUFV3 NECTIN4 NLGN2 NOD2 NOL4L NOP16 NOTCH4 NPPB NR1H3 NRG1 NSD2 NSDHL NT5DC2 NT5E NTPCR NUCB2 NUDT2 NUP210L NXNL1 OCSTAMP OLFML3 OTULINL P2RY6 P3H1 PACC1 PALB2 PALD1 PARVG PATE2 PCYOX1L PDGFA PDGFB PDZD9 PELI2 PELO PFKL PGF PID1 PIK3CG PILRA PIWIL2 PLA1A PLA2G15 PLA2G4A PLBD1 PLCB3 PLPP7 PMEPA1 POLD4 POLE POLL POLR1G POMT1 PPM1N PPP1R26 PRDM1 PRDM9 PRKAR1B PRPF40B PRR15 PRXL2B RAB32 RAET1E RAI14 RAP2A RASGRP1 REM2 RGS10 RIPK3 RNASE12 RNF180 RNF182 RNF217 RNLS RUNX1 RUNX3 SAT2 SCAMP1 SCEL SCIMP SDC4 SENP8 SERF1A SERPINF1 SESTD1 SH3BP2 SH3PXD2B SHCBP1L SHF SHMT1 SIPA1L3 SIRT3 SLC13A3 SLC25A13 SLC29A2 SLC29A3 SLC35F6 SLC36A1 SLC36A2 SLC39A10 SLC39A14 SLC43A2 SLC4A11 SLC51A SLC68A1 SLC7A6 SLC7A7 SLC8A1 SMG9 SNX14 SOX2 SPECC1L SPINT1 SPRED1 SPRED3 SPSB1 SRC SSX2IP ST7 STARD9 STON2 STOX2 SUSD3 SVBP SYCE2 SYNE3 SYNJ2 TAMALIN TARBP1 TBC1D19 TBL2 TCEA2 TCF7L2 TECPR2 TEX14 TFEC TFR2 TGFB1 TGFBI TGFBR1 TGM1 TGM2 THBS1 THOP1 TIFAB TIMM23 TJP2 TKT TLCD1 TLR5 TM4SF5 TMEM119 TMEM120B TMEM132A TMEM150B TMEM170B TMEM37 TMEM79 TMEM86B TNFRSF11A TNS3 TNS4 TPI1 TREML4 TRIP10 TRMT5 TRPS1 TSPAN9 TTI1 TXNRD3 UCK2 UCP2 UPP2 UQCC5 USP49 VAMP7 VCAN VDR WDPCP WDR46 XYLB YAE1 ZBED5 ZBTB14 ZFHX3 ZFYVE19 ZFYVE28 ZFYVE9 ZMYND15

Column: mmc2.xlsx-Supplementary_Table1-TAM4
Caption: NK cell-depleted hosts revealed the presence of 18 different immune cell clusters (Figure 4A; **Table S1**)  Table S1. List of Cluster Biomarkers, Related to Figure 4
Genes (765): ABCB6 ABCC5 ABHD4 ACER2 ACO1 ACOT4 ACVR2B ACY3 ACYP2 ADAM15 ADAM21 ADAM32 ADAMTSL4 ADD2 ADGRA3 ADGRE1 ADGRV1 ADM AFP AGRN AIF1 AIFM3 AKNAD1 AKT1S1 ALDH1A1 ALDH1A2 ALDH7A1 ALG14 AMACR ANGPTL3 ANKRD7 ANO1 ANXA4 AP1B1 AP1S1 AP5Z1 APBA1 AQP11 ARF5 ARHGEF10L ARHGEF37 ARL16 ARMC10 ARMC5 ARPC4 ASB4 ASCL2 ASGR1 ATP1B2 ATXN7L2 AUNIP AXDND1 B3GALNT1 B4GAT1 BATF2 BBS7 BCAM BCAT2 BCKDK BCL2L12 BCL6B BCS1L BGN BHLHA9 BLNK BOK BRD3OS BSCL2 BST2 BTBD17 BTBD6 BTF3L4 C1QA C1QC C4B CABLES1 CACNA1F CACNB3 CALHM6 CALML4 CAMK2N2 CAVIN1 CAVIN3 CBR4 CC2D2B CCDC106 CCDC149 CCDC152 CCDC25 CCDC32 CCDC54 CCDC90B CCL11 CCL22 CCL24 CCL7 CCL8 CCNA2 CCNB1 CCNE2 CCS CD38 CD5L CD81 CDC26 CDC42BPB CDC42EP5 CDC7 CDCA8 CDH15 CDH5 CDHR1 CDK1 CDK15 CDK2 CDKL2 CDKN2C CDKN3 CDO1 CELA1 CENPN CEP112 CEP19 CEP290 CEP95 CFH CGNL1 CHCHD2 CHCHD6 CHD5 CHMP2B CHP2 CHRNA5 CHST1 CHURC1 CILK1 CKB CLEC12A CLEC3B CLMN CLN6 CMA1 CMC1 CMTM3 CNN3 COA4 COA6 COL1A1 COL1A2 COLEC12 COMMD1 COMMD5 COPRS COPS8 COPZ1 COPZ2 COQ6 COQ7 COX10 COXFA4L2 CP CPA3 CPNE2 CPT1B CPT1C CRAT CREB3L1 CREB3L3 CREB3L4 CRIP1 CRLS1 CROCC CRTAP CRYBA4 CRYBG1 CTHRC1 CTSC CTSG CTSO CTSS CWF19L1 CXCL12 CXCL9 CYP26B1 CYP2R1 CYP39A1 DARS2 DBI DBNDD2 DBT DCK DDX4 DDX56 DDX59 DDX60 DENND2A DERL3 DHTKD1 DHX35 DIO2 DIP2C DLG2 DMAC1 DNAAF2 DNAAF3 DNAJC16 DNAJC17 DNAL1 DNAL4 DNASE1L2 DNASE1L3 DNASE2 DNM1 DNM3 DOCK1 DPEP2NB DPP7 DPYS DQX1 DSE DTYMK DUSP22 DYNLT3 DYNLT4 E2F5 E2F8 EARS2 ECT2 EEF1AKMT2 EEFSEC EFEMP2 EGFL8 EGR4 EIF2D EIF3I EIF5A2 EIPR1 EME1 ENOX2 EPB41L1 EPHX1 ERBB3 EREG ERLEC1 ESPL1 ETV1 EVA1B EVA1C EXOC3L2 EXOG F13A1 FABP3 FAHD2A FAM149A FAM221B FASTKD3 FAT3 FBF1 FBXL22 FBXO44 FBXO7 FBXW10 FBXW4 FCER1A FCRL5 FGF1 FGGY FHIT FKBP1B FLNB FLT1 FLYWCH2 FN3KRP FNBP1L FOXF1 FOXG1 FSTL1 FUNDC1 FUOM FXN FXYD2 FYB2 GABBR2 GAL3ST1 GALNT2 GAMT GAS6 GATA6 GATM GCAT GCDH GCSH GDF3 GDPD3 GFOD2 GFRA2 GINS2 GKAP1 GLRX5 GLTP GNAI1 GNAO1 GNG10 GNL2 GNPDA1 GPC2 GPR19 GPX3 GPX7 GRN GSTM2 GSTM4 GTF2H4 GTPBP8 H2BC9 H4C1 H4C11 H4C16 HACD1 HACL1 HADH HAVCR1 HCN2 HDAC9 HDDC2 HDDC3 HEATR5B HEBP1 HEPACAM2 HES7 HFM1 HIBADH HMGA1 HMGN3 HMOX2 HOMER3 HOXB3 HPCAL1 HPGD HRC HS3ST3A1 HS6ST1 HSD17B2 HSPA1L HSPB7 HYAL2 IARS1 IBA57 ICA1 IDI1 IDS IFI44 IGF1 IGF2BP1 IGFBP5 IL10 IL12B IL18 IMMP1L INPPL1 INTU IQCE IRF7 ITGA10 ITPRIPL1 JUP KANK3 KCND1 KCTD17 KHK KIF20A KIF24 KIF2C KIZ KLHL27 KLK10 KNSTRN LAGE3 LAP3 LAPTM4B LCMT1 LDHA LDHB LDHD LEFTY1 LEPR LGI3 LGI4 LGMN LHX2 LIG1 LILRA5 LIPT2 LOX LPL LRP11 LRP5 LRRC23 LRRC3 LRRC4 LRRC56 LRRC9 LRSAM1 LSR LTBP1 LTC4S LY86 LYNX1 MAD2L1 MAFA MAG MAGED1 MAGED2 MAN2C1 MANSC1 MAOB MAP10 MATN2 MCRIP1 MCRIP2 MCTS1 MCUB MECR MED27 MEMO1 MERTK METTL15 METTL4 MFGE8 MIMS2 MLST8 MMACHC MMP15 MMP19 MMP3 MN1 MON1A MRC1 MRM2 MRPL17 MRPL2 MRPL23 MRPL28 MRPL37 MRPL42 MRPS9 MSH5 MSRB3 MST1R MT3 MTFR2 MTHFD2L MTIF3 MTMR11 MTO1 MTRF1 MTRR MVB12A MVD MYO1H MYOM1 NAAA NADSYN1 NAF1 NAP1L2 NAPB NBDY NCAPH NCOA5 NDC80 NDUFAF6 NENF NEURL2 NFIA NFXL1 NICN1 NID2 NIT2 NKX2-3 NME1 NME4 NME6 NPDC1 NPL NPTXR NR2F6 NRN1 NTPCR NUDT2 NUP42 NUP93 OIP5 ORMDL2 OSBPL1A OTOF OTOS PABPN1L PACRG PADI1 PAIP1 PALLD PAPSS2 PAQR8 PBDC1 PBX3 PCDHB12 PCDHGA11 PDE8B PDGFC PDIA6 PDK4 PDLIM4 PDZD7 PELI3 PEX11G PGPEP1 PHKA1 PHLDA3 PI15 PIANP PIGF PKDCC PKIG PKP2 PLA2G2D PLCL1 PLEKHS1 PLS1 PLTP PLXNA3 PLXNA4 PNO1 POGLUT3 POLA1 POLH POLR1D POMGNT2 PON3 PORCN POSTN PPBP PPIE PPP1R7 PRELID2 PREX2 PRG4 PRKAR1B PROS1 PSMB10 PSMD13 PSMD14 PSMG2 PSMG3 PTGER1 PTGIS PTGR1 PTPDC1 PTPN21 PTPRB PTRH1 PYURF QPCT RAB29 RAB36 RAB38 RAB7B RAD52 RARRES2 RASGRF2 RBBP8 RBFOX2 RBM45 RBMS2 RBMS3 RCN3 RDH14 REEP6 REM1 REPS2 REX1BD RGS10 RHOC RHOD RIDA RIIAD1 RMDN2 RNASE12 RNASE4 RNPEP RORB RPGRIP1L RPL39L RPP25L RPS27L RPUSD1 RYK RYR1 S100A1 S100A5 S100Z S1PR2 SACK1E SAMD4A SBK2 SBSN SCARF1 SCIN SCN1B SCN2B SCX SDC3 SEC61G SELENBP1 SELENOP SERPINB8 SETD4 SHISA2 SHTN1 SKP1 SLAMF9 SLC13A3 SLC16A13 SLC16A7 SLC18A1 SLC18A2 SLC22A17 SLC24A3 SLC25A22 SLC25A26 SLC28A1 SLC29A2 SLC29A4 SLC38A7 SLC39A1 SLC41A3 SLC45A3 SLC46A1 SLC6A4 SLC9A4 SMCO4 SMIM24 SMIM26 SMO SNED1 SNRPB2 SOD3 SPATA7 SPC25 SPINK2 SPON1 SPON2 SPRY4 SRCIN1 SREK1IP1 SRM STARD8 STAU2 STEAP3 STIL STK32C STX2 STXBP4 SULT1A1 SUMF2 SUMO3 SUSD4 TACC3 TAF12 TAGLN TARBP2 TBCB TCEA3 TDRKH TEDC2 TFAP2A TFPI TGFB2 THAP7 THNSL2 THSD4 TIMD4 TIMELESS TIMM50 TIMP2 TJP3 TKFC TM4SF5 TMED8 TMEM106A TMEM106C TMEM129 TMEM141 TMEM143 TMEM158 TMEM205 TMEM231 TMEM25 TMEM35B TMEM81 TMEM86A TMEM87A TMIGD3 TNFRSF17 TNNT1 TNR TNS4 TOX2 TOX3 TPBGL TPH1 TPPP3 TPSAB1 TPSB2 TPSG1 TRAPPC2L TRIM29 TRIP10 TRNAU1AP TRPM1 TSEN34 TSLP TSPAN17 TSPAN7 TSPYL4 TSSK4 TTL TTLL5 TTYH2 TUBA1B TUBB2B TUSC1 TWNK TXN2 TYW2 UBE2C UBE2L6 UFC1 UPK1A UROS USF1 USP30 UTP4 VDAC2 VGLL3 VMA12 VSIG4 VWF WASHC5 WDR27 WDR83OS WFDC13 WFIKKN1 WNT2 WNT7B WTIP XKR5 XPNPEP1 ZBTB3 ZCCHC24 ZDHHC6 ZDHHC9 ZNF250 ZNFX1 ZSCAN22 ZSWIM7

Column: mmc6.xlsx-Sheet1-Tgep_TIS_Ayers
Caption: of three selective and defining NK cell markers (Danaher et al., 2018; Figure 5C; **Table S5**)  Table S5. Human Gene Signature List, Related to Figures 5 and 7 and Figure S6
Genes (18): CCL5 CD27 CD274 CD276 CD8A CMKLR1 CXCL9 CXCR6 HLA-DQA1 HLA-DRB1 HLA-E IDO1 LAG3 NKG7 PDCD1LG2 PSMB10 STAT1 TIGIT

Column: mmc6.xlsx-Sheet1-CP
Caption: of three selective and defining NK cell markers (Danaher et al., 2018; Figure 5C; **Table S5**)  Table S5. Human Gene Signature List, Related to Figures 5 and 7 and Figure S6
Genes (10): CCL2 CSF3 CXCL1 CXCL2 CXCL8 IL1A IL1B IL6 PTGS2 VEGFA

Column: mmc6.xlsx-Sheet1-CI
Caption: of three selective and defining NK cell markers (Danaher et al., 2018; Figure 5C; **Table S5**)  Table S5. Human Gene Signature List, Related to Figures 5 and 7 and Figure S6
Genes (15): CCL5 CD8A CD8B CXCL10 CXCL11 CXCL9 EOMES GZMA GZMB IFNG IL12A IL12B PRF1 STAT1 TBX21

Column: mmc6.xlsx-Sheet1-CD8_T_cells_McDermott_et_al
Caption: of three selective and defining NK cell markers (Danaher et al., 2018; Figure 5C; **Table S5**)  Table S5. Human Gene Signature List, Related to Figures 5 and 7 and Figure S6
Genes (8): CD8A CXCL10 CXCL9 GZMA GZMB IFNG PRF1 TBX21

Column: mmc6.xlsx-Sheet1-IFNG_signature_Ayers_et_al
Caption: of three selective and defining NK cell markers (Danaher et al., 2018; Figure 5C; **Table S5**)  Table S5. Human Gene Signature List, Related to Figures 5 and 7 and Figure S6
Genes (6): CXCL10 CXCL9 HLA-DRA IDO1 IFNG STAT1

Column: mmc5.xlsx-Supplementary_Table4-2000-2019_QIAGEN_All_rights_reserved
Caption: low (bottom 25%) tumors stratified based on an NK cell-specific gene signature (see also **Table S4**)  Table S4. Ingenuity Pathway Analysis of Sorted TAMs, Related to Figure S5
Genes (1045): ABCB4 ACE2 ACKR1 ACKR2 ACVRL1 ADA ADAM12 ADAM19 ADAM9 ADAMTS12 ADAMTS9 ADCY3 ADGRF5 ADGRG1 ADIPOQ ADORA1 ADORA2A ADORA2B ADRA1A ADRA1B ADRA1D ADRB3 AFP AGER AGT AGTRAP AHR AKT1 AKT2 ALDH1A2 ALDH3A2 ALOX15 ALOX15B ANGPT2 ANTXR1 ANXA6 AP1M1 APC APOA1 APOE APP AR AREG ARNT2 ARRB1 ARRB2 ASGR1 ASH2L ATF2 ATM ATN1 ATOH7 ATP8A2 AXL B2M BAK1 BARX2 BAX BCL11B BCL2L1 BCL6 BDNF BGN BID BIRC5 BMP2 BMP4 BMP6 BMP7 BMX BNIP3L BRAF BRCA1 BRD2 BRD4 BRIP1 BSCL2 BTBD7 BTK BTNL2 C1QA C1QL1 C1QTNF12 C1QTNF6 C5 C5AR1 CALR CAMK2D CAMP CARD9 CASP8 CAT CAV1 CAV2 CBFB CBL CCKAR CCL2 CCL20 CCL5 CCN1 CCN2 CCN5 CCR1 CCR2 CD151 CD163 CD28 CD300LD CD40 CD40LG CD44 CD5L CD82 CD99 CDC73 CDH1 CDKN1B CDKN2A CDO1 CDX2 CEBPA CEBPB CEBPD CEBPE CEBPZ CELA1 CES1 CFLAR CGAS CHADL CHIA CHRM1 CHRM2 CHRM3 CHRM4 CHST11 CHUK CIC CIITA CITED1 CLCN5 CLDN2 CLEC2D CLU CNGA2 CNOT7 CNR1 CNR2 CNTF COCH COL11A1 COL18A1 COL3A1 COL4A3 COL5A1 COLQ CORT CREB1 CREBBP CREM CRK CRP CSF1 CSF1R CSF2 CSF3 CSNK2A1 CTNNAL1 CTNNB1 CTSG CTSK CTSS CX3CL1 CX3CR1 CXCL1 CXCL10 CXCL11 CXCL12 CXCL16 CXCL3 CXCL8 CXCL9 CXCR3 CYB5R4 CYBA CYBB CYP2C8 CYP2E1 CYP2J2 CYP7A1 CYTL1 DAB2IP DACH1 DAND5 DCN DCSTAMP DCX DDI2 DDIT3 DDOST DDR1 DDR2 DEF6 DGCR8 DICER1 DIRAS3 DKK1 DNAH8 DNAJA1 DNAJB6 DNASE2 DNM1 DNM2 DNTTIP1 DOCK8 DPP4 DRD1 DRD2 DSP DTX1 DUSP1 DUSP5 DVL3 DYSF E2F1 EBI3 ECSIT EDN1 EEF2K EFNA1 EFNA2 EFNA3 EFNA4 EFNA5 EGF EGFR EGLN1 EGR1 EGR4 EIF2AK3 EIF4E EIF4G2 ELANE ELAVL1 ELF3 ELF4 ELK1 ELK3 ELK4 ELN EMD EMP2 EP300 EPAS1 EPHA2 EPHA4 EPHB1 ERBB2 ERBB3 ERBB4 ERCC1 ERCC3 ERCC4 ERG ESR1 ESR2 ETS1 ETS2 ETV4 ETV5 EWSR1 EZR F2 F2R F2RL1 F3 F7 FABP4 FADD FAIM FAM3B FAP FAS FASLG FBXL17 FBXO25 FCGR2A FECH FERMT2 FEZF1 FGF1 FGF10 FGF13 FGF16 FGF2 FGF20 FGF21 FGF7 FGF8 FGFR3 FGFR4 FHIT FHL2 FKBP1A FLI1 FLT1 FN1 FOS FOSB FOSL1 FOSL2 FOXA2 FOXC2 FOXL2 FOXM1 FOXO1 FOXO3 FOXO4 FOXO6 FOXP3 FTO FUT8 FYN FZD4 FZD9 G6PC3 GAB1 GAB2 GADD45A GAPDH GATA1 GATA2 GATA6 GBP2 GDF2 GDNF GFAP GFRA2 GH1 GHR GIP GIPR GIT1 GLI1 GLI2 GLI3 GLIS2 GLS GLUD1 GMNN GNA15 GNAQ GNB1 GNB2 GNPAT GNRH1 GPBP1 GPER1 GPI GPNMB GPR132 GPRC6A GPX1 GRB10 GRN GTF2B GTF3A H1-6 HADHA HAS2 HBEGF HDAC1 HDAC10 HDAC2 HDAC4 HDAC5 HDAC9 HERC5 HGF HIF1A HMGA1 HMGA2 HMOX1 HNRNPA2B1 HOXA1 HOXA10 HOXA5 HOXA9 HOXC8 HOXC9 HOXD10 HRAS HRG HSD11B1 HSP90AA1 HSPBP1 HTATIP2 HTT ID1 ID2 ID3 IDH1 IDH2 IFI30 IFIH1 IFITM1 IFNA2 IFNA4 IFNAR1 IFNB1 IFNE IFNG IFNGR1 IFNL1 IFNL3 IFNLR1 IGF1 IGF1R IGF2 IGFALS IGFBP2 IGFBP3 IKBKB IKBKE IKBKG IKZF1 IKZF2 IL10 IL10RA IL11 IL11RA IL13 IL13RA2 IL15 IL17A IL17B IL17F IL17RA IL17RB IL18 IL19 IL1A IL1B IL1R1 IL1RN IL2 IL21 IL25 IL27 IL2RG IL3 IL33 IL4 IL5 IL6 IL6R IL7 IL7R IL9 ING1 INHBA INS INSIG1 INSR INTS11 IRAK4 IRF1 IRF2 IRF3 IRF4 IRF5 IRF7 IRF8 IRF9 IRS1 IRS2 ITGA1 ITGA11 ITGA9 ITGAV ITGB1 ITGB2 ITGB3 ITPRID2 JAG1 JAK1 JAK2 JUN JUNB JUND KAT2B KCNE3 KCNJ2 KCNN4 KDM1A KDM4A KDM4C KDM5B KDR KEAP1 KIDINS220 KISS1 KIT KITLG KL KLF2 KLF4 KLF5 KLF6 KRAS KRIT1 KRT14 KRT17 LAMA1 LAMA2 LAMA5 LAMC1 LAMTOR3 LCK LCN2 LCP2 LDLR LEO1 LEP LEPR LEPROT LEPROTL1 LGALS1 LGALS3 LGALS3BP LIF LILRB1 LIN28B LIPE LIPG LMNA LMNB1 LOXL2 LPAR1 LPAR3 LRP6 LRP8 LRPAP1 LRRC8C LTB4R LTF LYN MACROH2A1 MAFB MAFG MAP2K1 MAP2K5 MAP2K6 MAP3K1 MAP3K5 MAP3K7 MAP3K8 MAPK1 MAPK11 MAPK12 MAPK14 MAPK3 MAPK7 MAPK8 MAPK9 MAPKAP1 MAPKAPK2 MARK2 MAS1 MAT1A MAT2A MAT2B MAVS MAZ MBD5 MBTD1 MC3R MCOLN2 MDC1 MDK MED1 MED6 MEF2A MEF2C MEF2D MET MEX3C MIA MID2 MIF MKNK1 MKNK2 MLST8 MLX MMP1 MMP12 MMP3 MMP9 MOG MOGAT1 MPZ MRGPRX1 MRTFA MRTFB MSRA MTF1 MTF2 MTOR MTPN MUC1 MUC4 MYB MYBBP1A MYBL2 MYBPC1 MYBPC3 MYC MYCN MYCT1 MYD88 MYT1 NAB1 NAB2 NANOG NBEAL2 NBN NCF1 NCOA2 NCOA3 NCOA4 NCOR2 NDST1 NDST2 NEDD4 NEDD9 NET1 NEUROG1 NF2 NFAT5 NFATC2 NFATC3 NFE2L2 NFIA NFKB1 NFKB2 NFKBIA NFKBIZ NFYA NFYB NGF NKX2-1 NKX2-3 NKX3-1 NLRC5 NLRP3 NOCT NOS2 NOS3 NOSTRIN NOTCH3 NOX4 NPC1 NPM1 NPPA NPR1 NPSR1 NQO1 NR0B2 NR1H2 NR1H3 NR1H4 NR2F6 NR3C1 NR3C2 NR4A2 NR5A1 NRAS NRG1 NRG2 NRTN NT5E NTRK1 NUCLEOLIN NUMBL OCLN OGA OLIG1 OSCAR OSM OSMR P2RX4 P2RY4 P2RY6 PAEP PAF1 PAK1 PAK6 PAM PARP9 PAX3 PBX1 PCYT1A PDGFA PDGFB PDLIM2 PDPK1 PDX1 PDZD11 PDZK1 PES1 PF4 PGF PGR PIAS1 PIAS3 PIK3CG PIN1 PKIA PKP2 PLA2G2D PLAA PLAG1 PLAT PLAU PLAUR PLCE1 PLEC PLEKHA7 PLG PLK2 PLK4 PLP1 PLPP3 PML PODXL POR POSTN POU2F1 POU5F1 POU6F1 PPARA PPARG PPIF PPIG PRAME PRCP PRDM1 PRKAA1 PRKAA2 PRKAG3 PRKAR2B PRKCA PRKCB PRKCD PRKCE PRKCZ PRKD1 PRL PRMT5 PRMT7 PROC PROX1 PSMB9 PTEN PTGER1 PTGER2 PTGER4 PTGES PTGIR PTGS1 PTGS2 PTH PTHLH PTK2 PTK2B PTP4A2 PTPN22 PTPN6 PTS PTX3 RAB7A RABL6 RAC1 RAD21 RAD51C RAF1 RANBP2 RARA RARB RARG RASGRF1 RASSF1 RBM17 RBPJ RC3H1 RCE1 REL RELA RELB RET RETN RETNLB RFXANK RFXAP RGCC RGS10 RHO RHOA RICTOR RIGI RIMS2 RLN2 RNASE2 RNASEH2A ROCK2 RORA RPL13A RPRD1A RPS6KA2 RPSA RRAD RRM2 RUNX1 RUNX2 RXRA RXRB RXRG RYK S100A11 S100A4 S100A7 S100A8 S100A9 S1PR2 S1PR3 SAA1 SAFB SALL4 SAMSN1 SART1 SASH1 SATB1 SCAP SCARB2 SCGB1A1 SCT SDC4 SEL1L SEMA3F SEMA7A SERPIND1 SERPINE2 SETD2 SFRP1 SFTPA1 SFTPD SGTA SH3TC2 SHH SIM1 SIPA1 SIRT1 SIRT4 SIRT6 SIX5 SLC12A3 SLC17A6 SLC39A14 SLC39A8 SLC9A3 SMAD2 SMAD3 SMAD4 SMAD7 SMARCA4 SMC3 SMPD3 SMURF1 SNAI1 SNAI2 SNCA SND1 SOCS1 SOCS2 SOD1 SOX11 SOX17 SOX2 SOX21 SOX3 SOX4 SP1 SP110 SP3 SPHK1 SPI1 SPIB SPP1 SPR SPRY1 SQSTM1 SRA1 SRC SREBF1 SRF SSTR2 ST8SIA1 STAT1 STAT2 STAT3 STAT4 STAT6 STING1 STK11 STK40 SUMO1 SUMO2 SUMO3 SUPT16H SYVN1 TAC1 TAF1 TAF10 TAF4 TAF4B TAF5 TAGLN TAPBP TAT TCF21 TCF3 TCF4 TCL1A TERT TET1 TET2 TFAP2A TFAP2C TFRC TGFB1 TGFB1I1 TGFB2 TGFB3 TGFBR1 TGFBR2 TGM2 THBS1 THBS4 THRA THRB THSD4 THY1 TIAL1 TIAM1 TICAM1 TIGAR TIMP1 TIMP3 TIMP4 TJP1 TLR2 TLR3 TLR4 TLR7 TLR9 TMBIM1 TNF TNFRSF11A TNFRSF11B TNFRSF14 TNFRSF1A TNFRSF1B TNFSF10 TNFSF11 TNFSF12 TNFSF13B TNFSF14 TNFSF15 TNK1 TNNI3 TP53 TP63 TP73 TPH2 TRADD TRAF2 TRAF3IP2 TRAF6 TREM1 TREX1 TRIM13 TRIM24 TRIM32 TRIM36 TRIM37 TRIM5 TRIM50 TRIM58 TRIM66 TRIM67 TRIM9 TRPM3 TRPV4 TSC2 TSLP TUG1 TUNAR TWIST1 TWIST2 TXN TXN2 TXNDC5 UHMK1 ULBP1 UPF2 USP18 USP6 VAV3 VCAM1 VCAN VEGFA VHL VIP VIPAS39 WNT1 WNT3A WNT5A WT1 WWP1 XBP1 XDH YAP1 YY1 ZBTB16 ZBTB17 ZBTB20 ZBTB7B ZC3H12A ZFP36 ZMPSTE24 ZMYND10 ZNF202 ZNF217 ZNF350

Column: mmc3.xlsx-DEG_TAM1-GENE_name
Caption: allograft rejection and oxidative phosphorylation signaling in NK cell-proficient mice (Figures 4C and 4D; **Table S2**)  Table S2. List of the DEGs in TAM and Monocyte Populations, Related to Figure 4
Genes (383): AAAS ABCA5 ABCA9 ABRAXAS1 ADAP2 ADAT2 ADCK1 AIMP2 AK3 AK5 ALKBH7 AMER1 ANAPC13 APIP APOE ARAP3 AREG ARFGEF3 ARMC5 ASAH2 ASB8 ASPSCR1 ATP6V0C ATP6V0D2 BBS9 BCDIN3D BCL9L BICRA BRCA2 BRIP1 BST2 BTD C1QB C1QTNF6 C2CD2L C5AR2 CACNA1B CALCRL CALHM6 CAPN15 CASTOR1 CBARP CCL5 CCNDBP1 CD24 CD302 CD46 CD79B CDC7 CEACAM19 CENPF CEP164 CEP290 CGRRF1 CHCHD6 CHEK1 CHID1 CHURC1 CIAO1 CLDN23 CMPK2 CNPY4 CNTD1 COL4A5 COX16 COX7A1 CPED1 CRADD CRCP CREBL2 CRYL1 CTPS1 CXCL3 DAAM1 DCAF4 DCLRE1C DENND5B DGKG DHX58 DIS3L2 DLG4 DNAJC19 DOCK6 DPF1 DTD1 DYNC2I1 EIF5A2 ELAC2 ENDOV ENG EPM2AIP1 ESYT2 EVA1B EXOSC3 EXOSC5 F2R F3 F9 FAM53A FAM53B FAT1 FBF1 FBXO10 FBXO46 FCGR1A FCGRT FILIP1L FLT1 FLVCR1 FRMD4B FXYD2 GADD45A GANC GAPT GASK1B GBP4 GBP7 GCAT GDF3 GEM GEMIN5 GIMAP4 GLO1 GPATCH4 GPR171 GPR174 GREM1 H1-1 H2BC11 H3C11 H4C2 H4C3 HDHD2 HELZ2 HINT2 HMGA2 HUS1B IFI35 IFIT3 IFT25 IL16 IL2RB IL33R IL6 INSIG2 IRF7 IRGC ISG15 ITGAL JOSD2 JUP KAT14 KATNB1 KCNK13 KCTD7 KLF5 KLHL22 KRCC1 KRT10 LDAF1 LIFR LMBR1L LONP2 LPCAT1 LRRC45 LY6S MAP1B MED26 MED27 MEN1 MESD METTL1 MGST1 MID1 MID1IP1 MILR1 MIPOL1 MLEC MMP10 MMP12 MORN2 MPV17L2 MRGPRE MRPL18 MRPL58 MRPS11 MRPS18B MRPS28 MSTO1 MT-ATP8 MUC2 MUTYH MVD MYC MYRF NACC1 NAPEPLD NCLN NDST2 NDUFA5 NDUFAF2 NDUFAF5 NDUFAF8 NDUFB4 NDUFB9 NECTIN1 NEDD4L NELFA NELFCD NHEJ1 NMI NOL8 NOM1 NOSIP NPY1R NYAP1 OASL OBI1 OCEL1 ODAD4 ODF2L OGFOD1 OLFML3 OSGIN2 PAK4 PARP11 PARP3 PCSK7 PDK3 PDP2 PECAM1 PELP1 PEX11A PF4 PGGT1B PGLYRP1 PHGDH PHKB PHLDA3 PIGG PIK3R2 PIK3R4 PIN4 PKD1 PLAGL1 PLAU PLEKHA6 PLEKHG2 PLSCR4 PLXNC1 PMP22 POLR2L POU6F1 PPAT PPIL1 PPP1R11 PPP1R13L PPRC1 PRAF2 PRR11 PRR36 PSPH PTGR2 RABEPK RAC3 RAD52 RBBP5 RCCD1 RDH14 RDM1 REM1 REP15 REPS2 REV3L RHEBL1 RHOV RIDA RIGI RND1 RNF168 RNF213 RNF25 RPAP1 RPAP2 RPF2 RPGRIP1 RRAGA RRM2 RTP4 RUNDC1 RUSC1 S100A1 S1PR3 SBF1 SCAF1 SCARF1 SDHAF4 SEL1L3 SERPINI1 SGTB SHLD2 SIGLEC1 SIRT1 SLC12A7 SLC16A1 SLC25A26 SLC25A40 SLC39A8 SLC66A1 SLCO3A1 SLCO4A1 SLFN5 SMAD3 SMARCD1 SMUG1 SOWAHC SPSB3 SPX ST6GALNAC6 STAC2 STARD8 STIMATE STMN4 TACO1 TAMALIN TBCC TCF15 TENT5C TES TESK1 TGFB3 THEM4 THEMIS2 TLR3 TLR8 TMEM154 TMEM184C TMEM205 TMEM220 TMEM221 TMEM268 TMEM51 TMEM82 TNFRSF4 TNNT1 TNS1 TOP3A TOR4A TPST1 TPX2 TRAF4 TRAF5 TRIM46 TRIM59 TRMT44 TSC2 TSHZ1 TSTD3P TXLNG UBE2E2 UBIAD1 UPP2 USP18 USP35 VCL VEGFB VSIG8 WTIP XPNPEP3 XRCC6 YARS2 ZBTB45 ZBTB49 ZBTB8A ZC3H6 ZFAND2A ZFP64 ZFPL1 ZFPM1 ZMYM4 ZNF318 ZNG1A ZSCAN12
